Gene lists read by software from the paper's tables and supplementary files (Rummagene). Names were converted to human gene symbols, whatever the organism studied; row order is not kept.

Genes (38): SREK1, KITLG, SPRR2B, PLOD2, SKIC3, IL6, GBP3, SOCS3, CSF3, CXCL2, IVNS1ABP, CXCL1, UHRF2, SLITRK6, CXCL8, IL36G, SERPINB2, MAF, DLG1, ACSL3, TIA1, SMC4, SLC39A10, CXCL3, ITGB6, EGR1, NFKBIZ, TNFAIP3, ZC3H12A, IL13RA2, FLRT2, IL1R2, CDKN2B, S100A3, CSF2, PCMTD1, FN1, CCL20
Column: v1.xml-Table_2-Gene_symbol

Genes (19): MMP10, IFI44, INHBA, TMSB15A, PPL, IL36G, SPARC, SLC46A3, MIX23, LOXL2, COXFA4L3, SCG5, FN1, CXCL5, ADAM19, MSMB, MAN1A1, AKAP12, IGF2BP3
Column: v1.xml-Table_3-Gene_symbol

Paper: PMC2884103
